Paper: PMC11348123
Gene lists read by software from the paper's tables and supplementary files (Rummagene). Names were converted to human gene symbols, whatever the organism studied; row order is not kept.

Column: epigenomes-08-00029.nxml-Table_4-Outcome
Genes (6): CHP1, CTDNEP1, DBP, GCHFR, GNA12, ZNF875
